Paper: PMC7910489
Source: Rummagene, which extracts columns of genes from supplementary tables. Genes are given as human symbols even where the study used another organism, and not in the table's order.

Column: 41467_2021_21536_MOESM16_ESM.xlsx-Sheet1-Target
Caption: blinding of grouping. Antibodies used in this study can be found in Supplementary Data **13**  Supplementary Data 13
Genes (5): CD22, SDC1, CD69, CD19, PTPRC
